Source: Rummagene, which extracts columns of genes from supplementary tables. Genes are given as human symbols even where the study used another organism, and not in the table's order.

Genes (7): C2, C3, C4A, C5, C6, C7, C9
Column: 41467_2024_54139_MOESM11_ESM.xlsx-Figure_5f-Unnamed_1

Genes (6): HLA-A, HLA-B, HLA-C, HLA-DPA1, HLA-DQA1, HLA-DRA
Column: 41467_2024_54139_MOESM11_ESM.xlsx-Supplementary_Fig_3f-Unnamed_1

Paper: PMC11549463
